Source: Rummagene, which extracts columns of genes from supplementary tables. Genes are given as human symbols even where the study used another organism, and not in the table's order.

Genes (30): PROX1 SOX2 MYCN SOX11 AURKA SRRM4 RB1 MYT1L ASCL1 ZNF711 TP53 PTEN SIX2 ZBTB7A POU3F4 REST FOXA1 DEK RET FOXA2 AKT1 ZBTB46 POU3F2 HOXB13 CXCR2 PEG10 ONECUT2 EZH2 MYT1 NEUROD1
Column: cells-13-01999.nxml-Table_1-Driver

Paper: PMC11639977
